Paper: PMC7109200
Gene lists read by software from the paper's tables and supplementary files (Rummagene). Names were converted to human gene symbols, whatever the organism studied; row order is not kept.

Column: 18_2019_Article_3227.nxml--Gene_name
Caption: as described previously [26]. The sequences of the primers used are shown in Table **1**  Oligonucleotide primers used for qPCRPPIAMMP1MMP2MMP14VimCTNNB1 (β-cat)CHOPERp44HSD17B12ELOVL5ELOVL7ELOVL2#1ELOVL2#2FADS1FADS2RXRαCYP1B1CYP4V2PTGER2GADD34
Genes (14): MMP2 PPIA MMP1 CYP1B1 CYP4V2 DDIT3 ELOVL5 FADS2 HSD17B12 FADS1 ELOVL7 MMP14 PTGER2 PPP1R15A
